Paper: PMC9886283 (part 42 of 238)
Gene lists read by software from the paper's tables and supplementary files (Rummagene). Names were converted to human gene symbols, whatever the organism studied; row order is not kept.

Column: Table1.XLSX-target_module_up_symbol-Unnamed_217
Caption: Click here for additional data file
Genes (2432): AAK1 AAR2 AATF ABCA7 ABCB6 ABCC4 ABCC5 ABCE1 ABCF2 ABCF3 ABCG1 ABHD10 ABHD4 ABHD6 ABI1 ABITRAM ABR ACAA1 ACACA ACAN ACAT1 ACE ACHE ACOT8 ACSF2 ACSL1 ACTR3B ACTR5 ACTR8 ACVR1 ACVRL1 ADAM11 ADAM17 ADAM23 ADAM30 ADAMTS3 ADAMTSL3 ADAT1 ADCK2 ADCY1 ADCY2 ADD3 ADGRA3 ADGRB1 ADGRB3 ADGRE5 ADGRL4 ADH5 ADO ADORA1 ADRB1 ADRB2 ADSS2 ADTRP AFF1 AFG3L2 AFTPH AGAP2 AGL AGO4 AGPAT1 AGPAT4 AGPS AGR2 AHCY AHSA1 AIRIM AK2 AKAP7 AKAP8L AKAP9 AKIRIN1 ALAS1 ALDH18A1 ALDH4A1 ALDH5A1 ALDH9A1 ALG3 ALG5 ALOX5AP ALOXE3 ALS2CL AMD1 AMDHD2 AMFR AMOT AMPD3 ANAPC1 ANAPC15 ANAPC2 ANAPC5 ANG ANKHD1 ANKMY1 ANKRD12 ANKRD2 ANKRD26 ANKRD46 ANKRD49 ANKRD6 ANKZF1 ANP32B ANXA7 AOC2 AOPEP AP3S1 AP4M1 AP5Z1 APBA2 APBB1 APBB3 APOBR APOC1 APPBP2 APPL1 APRT AQP9 AQR ARAF ARB2A ARC AREG AREL1 ARF1 ARF3 ARFGAP3 ARHGAP1 ARHGAP11A ARHGAP17 ARHGAP35 ARHGDIB ARHGDIG ARHGEF15 ARHGEF4 ARHGEF5 ARHGEF6 ARHGEF7 ARID1A ARID3B ARID5B ARK2N ARL15 ARL2 ARL4C ARL6IP5 ARMC1 ARMC9 ARMCX2 ARMCX4 ARNT ARPC5 ARPC5L ARSB ARSD ARSF ARVCF ASAP1 ASB9 ASF1B ASH1L ASNS ASNSD1 ATAD2B ATF1 ATF3 ATF4 ATF7IP2 ATG12 ATG13 ATG14 ATG5 ATG7 ATG9A ATMIN ATN1 ATP13A1 ATP1B1 ATP2A3 ATP5F1D ATP5IF1 ATP5MC1 ATP5MC2 ATP5MF ATP6AP1 ATP6V0E1 ATP6V0E2 ATP6V1B2 ATP6V1C1 ATP6V1D ATP6V1G1 ATP7A ATPAF2 ATRAID ATXN10 AUH AURKAIP1 AVPR1A AXIN1 AZGP1 B3GALT2 B3GNT3 B4GAT1 BACH2 BAG1 BAHD1 BAIAP2 BAMBI BARD1 BAZ1A BAZ1B BBIP1 BBS9 BCL10 BCL2 BCL2L14 BDH2 BEAN1 BECN1 BEST1 BEX4 BHLHE40 BICDL1 BIN2 BIRC2 BLM BLMH BLTP1 BLVRA BLZF1 BMERB1 BMP2 BMPR2 BMS1 BNC2 BNIP3L BORA BRAP BRCA1 BRD3OS BRF2 BRINP1 BRPF1 BRSK2 BSDC1 BST2 BTBD1 BTD BTG1 BTG2 BUB1 BUB3 BYSL BZW1 C11orf58 C19orf53 C1QTNF1 C21orf91 C2CD2 C2CD5 C2orf68 C3orf52 C5 C5AR1 CA12 CA8 CACNA1C CACNA1H CACNA2D1 CACNB1 CACNB3 CACNG2 CAD CADM1 CALCOCO1 CALCOCO2 CALCRL CALM3 CALU CALY CAMKV CAMTA2 CAPG CAPN1 CAPN11 CAPNS1 CAPRIN1 CAPZA2 CARD14 CARD9 CARF CARHSP1 CARS1 CASC3 CASP10 CASP2 CASP3 CASP4 CASP7 CAV1 CBFA2T2 CBFA2T3 CBFB CBLB CBLC CBR3 CBR4 CBX4 CC2D1A CCDC121 CCDC177 CCDC186 CCDC28A CCDC6 CCDC68 CCDC81 CCDC90B CCDC92 CCK CCL11 CCL18 CCL2 CCN1 CCNA1 CCND3 CCNE1 CCNF CCNJL CCNL1 CCNL2 CCP110 CCR1 CCRL2 CCS CCT7 CCT8 CD180 CD226 CD28 CD320 CD3D CD44 CD59 CD7 CD83 CD99 CDA CDADC1 CDC14A CDC16 CDC25A CDC27 CDCA4 CDH1 CDH11 CDH2 CDH20 CDH5 CDH9 CDIP1 CDK16 CDK2 CDK2AP2 CDK4 CDK5RAP1 CDK6 CDK8 CDKL1 CDKN1A CDKN3 CDR2 CEACAM6 CEBPD CEBPG CEMIP2 CENPA CENPE CENPF CENPM CENPQ CEP112 CEP15 CEP162 CEP295 CEP55 CEP68 CEP76 CERK CERS4 CES1 CETN2 CFAP410 CFAP44 CFAP46 CFLAR CGRRF1 CHCHD3 CHCHD7 CHD5 CHD8 CHEK2 CHERP CHI3L1 CHKB CHMP3 CHN1 CHP2 CHPF CHPT1 CHRD CHRNA10 CHSY1 CIAO3 CIB1 CIDEC CISD1 CKAP2 CKAP5 CLASP2 CLCC1 CLDN11 CLEC10A CLEC2B CLEC7A CLIP1 CLN5 CLN6 CLN8 CLPB CLPP CLUH CMA1 CMC2 CNKSR1 CNKSR2 CNNM1 CNNM2 CNOT1 CNOT4 CNP CNPY3 COA1 COA3 COIL COL17A1 COL4A1 COL4A5 COL8A2 COLQ COMMD3 COMMD4 COMT COPE COPS2 COPS6 COQ10B COQ7 COQ8A CORO1C CORT COTL1 COX16 COX5B COXFA4 CPED1 CPNE6 CPSF7 CPTP CPVL CRCT1 CREB3L2 CRELD1 CRH CRHR1 CRIP1 CROCC CRTC1 CRY1 CRYL1 CRYZ CS CSE1L CSF3R CSNK1G1 CSNK1G2 CSPG4 CSPP1 CSRNP2 CST3 CTH CTLA4 CTNNAL1 CTNNBIP1 CTPS1 CTR9 CTSA CTSD CTSL CTSO CUBN CUEDC2 CUL1 CUL3 CUX2 CWH43 CXCL5 CXCL9 CYB561 CYP19A1 CYP2D6 CYP39A1 CYP46A1 CYP51A1 CYRIA CYTH2 CYTH3 DAB2 DAG1 DAGLA DAPK1 DAPK2 DARS2 DAXX DBN1 DCAF4 DCAF6 DCAF8 DCTN5 DCTPP1 DCXR DDAH2 DDB2 DDIT3 DDIT4 DDOST DDRGK1 DDX1 DDX18 DDX23 DDX25 DDX42 DDX46 DDX54 DECR1 DEF6 DEK DELE1 DENND4B DEPP1 DGCR2 DGKA DGKI DHCR24 DHDDS DHODH DHRS12 DHX15 DHX16 DHX29 DIAPH1 DIPK2B DIXDC1 DLK2 DMAC2L DMTF1 DNA2 DNAH17 DNAH7 DNAI4 DNAJB1 DNAJB12 DNAJB4 DNAJB5 DNAJB9 DNAJC10 DNAJC15 DNAJC17 DNAJC28 DNAJC6 DNAJC9 DNAL4 DNALI1 DNM1 DNMT1 DOCK4 DOK1 DOLK DPEP1 DPF2 DPF3 DPM1 DPYSL3 DRAP1 DRC9 DRICH1 DSC2 DSCC1 DSTN DTNB DTX3 DTX4 DTYMK DUOX2 DUS1L DUSP10 DUSP14 DVL1 DXO DYM DYNC1H1 DYNC1I2 DYNC1LI1 DYNLL1 DYRK3 DYRK4 E2F2 E2F4 E4F1 EBLN2 EBNA1BP2 ECE1 ECI1 ECT2 EDA EDEM1 EDNRA EEF1A1 EEF1D EFCC1 EFNA3 EFNA4 EFR3B EGF EGR4 EHBP1 EHMT2 EIF1AX EIF2AK3 EIF2B1 EIF2B3 EIF3F EIF3J EIF3K EIF3L EIF4A1 EIF4A2 EIF4A3 EIF4B EIF4EBP1 EIF4EBP2 EIF4G3 ELF1 ELF2 ELK1 ELMO3 ELOA ELOVL2 EMC8 EML2 EML3 EMSY ENO1 ENO3 ENOSF1 ENSA ENTPD4 EPAS1 EPB41L2 EPB41L4A EPB41L5 EPHA2 EPHA3 EPHA5 EPHB2 EPRS1 EPS8 ERAP2 ERCC3 ERG28 ERICH1 ERLIN1 ERO1A ERP29 ESPL1 ESR2 ESRP2 ETF1 ETFB EVI5 EXOSC10 EXOSC8 EXOSC9 EXTL3 EZH2 FAAP100 FABP5 FADS1 FADS2 FADS3 FAM110B FAM111A FAM114A1 FAM120A FAM124B FAM20B FAM216A FAM3C FAM53C FAM8A1 FAN1 FANCA FANCG FANCI FASTKD5 FAXDC2 FBL FBLN5 FBN2 FBXL18 FBXL6 FBXL7 FBXO28 FBXO40 FBXO41 FBXO42 FCER1G FCGBP FCRL2 FEN1 FERRY3 FEZ2 FGF12 FGFR3 FHL2 FHOD1 FHOD3 FIBP FIG4 FJX1 FKBP14 FKBP3 FKBP9 FLCN FLG FLII FLT4 FMO2 FMR1 FNBP1 FNBP4 FOLR2 FOLR3 FOSL2 FOXF2 FOXI1 FOXJ3 FOXM1 FOXO3 FOXO4 FPGT FRMD4A FRMPD4 FRS2 FRY FSD1 FST FTSJ1 FTSJ3 FUCA1 FUS FUT1 FUT9 FUZ FXR2 FXYD3 FXYD7 FYCO1 FZD1 FZD2 FZD6 FZD7 G3BP2 G6PD GAA GAB1 GABARAPL2 GABRA1 GABRA2 GABRB1 GABRG2 GADD45A GADD45B GADD45G GAGE1 GAL3ST4 GALK1 GALNT12 GARRE1 GAS2L1 GATA2 GATA3 GATAD2A GATD3 GCC2 GCDH GCLC GDAP1 GDAP2 GDF10 GDPD2 GDPD5 GFOD1 GGT1 GJA5 GJB1 GJC1 GJC2 GK GK3 GLB1L2 GLE1 GLI2 GLOD4 GLRX3 GLRX5 GLT8D2 GLUD2 GLUL GMDS GMEB2 GMFB GMPPA GNA11 GNA13 GNA15 GNB2 GNB5 GNG4 GNL3 GNPDA1 GOLGA2 GOLIM4 GOLPH3 GOT1 GPATCH2L GPATCH3 GPATCH8 GPC1 GPC5 GPER1 GPHN GPKOW GPLD1 GPN3 GPNMB GPR153 GPR176 GPR22 GPR3 GPR87 GPRC5A GPRC5C GPRIN2 GPS1 GPX1 GRAP GRHPR GRIA2 GRIK4 GRK3 GRM3 GRN GRPEL1 GSE1 GSTK1 GSTP1 GTF2A2 GTF2B GTF3C1 GTPBP2 GTSE1 GUF1 GUK1 GYG1 GZMA H1-2 H2AC18 H2AJ H2BC21 H2BC5 H2BC9 HABP4 HADHB HAUS6 HAX1 HDAC1 HDAC2 HDAC3 HDAC5 HDAC6 HDC HDDC2 HDHD3 HDHD5 HEATR3 HEBP2 HEG1 HELLS HERC6 HES2 HJURP HLA-DOB HLA-DQB1 HLA-DRA HMGA2 HMGXB4 HMMR HMOX1 HNRNPA1 HNRNPA2B1 HNRNPC HNRNPD HNRNPH1 HNRNPM HOMER1 HOXA10 HOXA6 HOXB3 HOXB9 HOXC6 HOXD11 HPCA HPCAL1 HPD HPGDS HPRT1 HPS1 HRC HRK HROB HS2ST1 HS3ST1 HS6ST1 HSD17B10 HSD17B14 HSD17B2 HSD17B6 HSPA13 HSPA1L HSPD1 HSPE1 HTR1E HTRA1 HYAL1 IARS1 ICAM2 ICAM3 ICAM5 ICMT ICOSLG ID2 ID4 IER3 IFFO1 IFI44L IFIT1 IFITM2 IFNGR1 IFRD1 IFT74 IGF1 IGF2BP2 IGF2R IGFBP3 IK IKBKB IKBKE IKBKG IKZF1 IKZF5 IL10 IL10RA IL15RA IL17RA IL1A IL20RA IL21R IL22RA1 IL32 IL7R ILK ILRUN IMP4 IMPDH2 INA INF2 INHBA INPP4A INSIG1 INSIG2 INSM1 INTS14 IPO9 IQCE IQSEC3 IRAG2 IRF1 IRF2BP1 IRF6 IRF9 ISOC2 ISYNA1 ITCH ITGB1BP2 ITGB3BP ITPKC ITPR2 ITPR3 ITPRID2 ITSN2 IVNS1ABP JADE1 JADE2 JAG1 JHY JMJD4 JMJD6 JPH2 JPT1 JTB JUP KALRN KANK2 KANSL1L KANSL2 KAT2A KATNA1 KATNB1 KBTBD11 KCNA1 KCNAB3 KCNB1 KCND1 KCNE4 KCNG1 KCNH6 KCNIP2 KCNJ10 KCNJ15 KCNJ3 KCNJ9 KCNK1 KCNK12 KCNK5 KCNMB1 KCNN1 KCNN3 KCNQ1 KCTD15 KCTD5 KDELR2 KDM2A KDM4A KDM4C KDM5A KDM5B KDM6A KDM6B KDM7A KDM8 KDR KEAP1 KHNYN KHSRP KIAA0319 KIAA0753 KIAA1549L KIF11 KIF14 KIF5B KIFC1 KIT KLF10 KLF11 KLF5 KLF7 KLHDC3 KLHL18 KLHL2 KLHL24 KLHL36 KLHL9 KLK1 KLKB1 KMO KNOP1 KRT10 KRT32 KYAT3 L1CAM L3MBTL1 LAD1 LAGE3 LAMA2 LAMC1 LAMC2 LAMTOR3 LANCL1 LAPTM5 LARP1 LARP4 LARS1 LATS1 LAX1 LCAT LDB2 LDB3 LEP LGMN LIF LIG1 LILRB4 LIMS2 LIN37 LIN7A LIN7B LIPE LLGL1 LMAN2 LMBR1L LMO2 LMOD1 LOXL1 LPAR6 LPGAT1 LRCH4 LRP10 LRP2BP LRP3 LRRC17 LRRC2 LRRC49 LRRC8E LRRFIP2 LRRN2 LRRN3 LSM3 LSM4 LSM6 LSM8 LSP1 LTBP1 LTF LUM LUZP1 LY6G6C LY9 LYN LYZ M6PR MAD1L1 MAD2L1 MAFB MAGED2 MAGEF1 MAGEL2 MAGT1 MAK16 MAL MALT1 MAMLD1 MAN2B1 MAN2C1 MANF MAOA MAP2 MAP2K5 MAP3K4 MAP3K5 MAP3K8 MAP4K4 MAPK1 MAPK13 MAPK8 MAPK8IP1 MAPK8IP2 MAPKAPK2 MAPRE2 MAPT MARCKS MAST1 MATCAP2 MATN2 MATR3 MAU2 MB MBNL1 MBTD1 MBTPS2 MCC MCF2L MCFD2 MCL1 MCOLN1 MCTP1 MCUR1 MDH2 MDM2 ME2 MEAK7 MED1 MED12 MED14 MED17 MELK MEPCE METTL25B METTL2B METTL8 MEX3C MFGE8 MFHAS1 MFSD1 MGAT1 MGAT2 MGAT3 MICAL3 MICALL1 MID2 MIER2 MILR1 MKNK2 MKRN2 MKS1 MLEC MMP1 MMP19 MMP2 MMP28 MNX1 MOAP1 MOBP MORC3 MOSPD3 MPG MPST MRNIP MRPL15 MRPL23 MRPL3 MRPL33 MRPL34 MRPL35 MRPL46 MRPL48 MRPS28 MRPS30 MRPS33 MRPS34 MRTFB MRTO4 MSH6 MSRA MSX1 MTCL1 MTDH MTHFD1 MTHFSD MTMR12 MTMR2 MTPAP MTSS2 MTX2 MUL1 MXD4 MXRA8 MYBL1 MYBPH MYCBP MYCBP2 MYCN MYG1 MYH14 MYL6B MYLK MYO16 MYO19 MYO1D MYOM1 MZF1 N4BP1 N4BP3 NAA40 NAAA NAB2 NADSYN1 NAGPA NAP1L1 NAP1L2 NARF NARS2 NBEA NBR1 NCAPG2 NCAPH NCAPH2 NCBP1 NCOA3 NCSTN NDC1 NDRG1 NDRG2 NDST3 NDUFA5 NDUFAF4 NDUFB5 NDUFS8 NECAB2 NEDD9 NEK11 NEK4 NELFB NENF NET1 NEU3 NEUROD2 NEUROD6 NF1 NFAT5 NFATC3 NFATC4 NFE2L1 NFKB1 NFKBIE NFKBIL1 NHERF1 NHLH1 NHP2 NID2 NIPA2 NIPSNAP2 NKG7 NLGN3 NLGN4X NME4 NMI NMRK1 NOCT NOD2 NOLC1 NONO NOP16 NOS3 NOSIP NOTCH1 NOVA2 NPAS3 NPEPPS NPM1 NPM3 NPTX1 NQO1 NR2E1 NR2F2 NR6A1 NRAS NRDC NRDE2 NRGN NRL NRN1 NRP1 NRSN2 NRXN1 NRXN3 NSG1 NSUN5 NTF3 NUCKS1 NUDCD3 NUDT18 NUDT3 NUDT9 NUP107 NUP133 NUP42 NUP62 NUP93 NXF1 NXPH3 NXPH4 OAS2 OAZ2 OCA2 ODR4 OGFOD2 OGFOD3 OGG1 OLA1 OMD OPTN OR12D2 OR12D3 ORC3 OSBPL2 OSBPL3 OSER1 OSGIN1 OXCT1 OXSR1 P2RX7 P2RY1 PACSIN3 PAFAH1B1 PAFAH2 PAICS PAIP2B PAK4 PAK5 PANX1 PAPPA PARN PARP11 PARP12 PARP2 PARP6 PAXIP1 PBRM1 PBX2 PBX3 PBXIP1 PCCB PCDH1 PCDHA9 PCDHB11 PCDHB6 PCGF2 PCID2 PCK2 PCLO PCMT1 PCNX2 PCSK5 PCYOX1L PCYT1A PCYT1B PDAP1 PDCD6IP PDE1B PDE4A PDE6D PDE7B PDE8A PDE8B PDGFRA PDIA5 PDIA6 PDK2 PDLIM3 PDLIM4 PDP1 PDPK1 PDS5A PDS5B PDZD2 PDZD7 PEG3 PER1 PERP PES1 PEX11A PEX2 PEX26 PEX3 PFKFB1 PFKFB3 PFKFB4 PFKP PFN2 PGAM1 PGAP2 PGAP3 PGAP4 PGK1 PGM1 PGRMC1 PHACTR4 PHB1 PHC1 PHF20 PHGDH PHKB PHLDA2 PHTF1 PHYH PI3 PI4K2A PI4KA PIAS1 PIAS2 PIDD1 PIEZO2 PIGB PIGF PIGK PIGN PIGR PIGV PIP4K2A PIP4K2C PIP5K1C PITPNB PITRM1 PJA2 PKD2 PKM PKMYT1 PKN2 PLA2G4C PLA2R1 PLAC8 PLAG1 PLAGL1 PLCB3 PLCD1 PLCL1 PLD1 PLD3 PLEKHA6 PLEKHG3 PLEKHG6 PLGRKT PLIN3 PLK3 PLOD3 PLS1 PLSCR1 PLXNB1 PLXND1 PMAIP1 PMM2 PMPCA PMPCB PMS1 PNKP PNMA1 PNPLA6 POFUT2 POLA2 POLD4 POLE2 POLE3 POLI POLQ POLR2A POLR2B POLR2H POLR3E POLR3K POP1 POP5 POP7 POU6F1 PPARA PPARD PPID PPIF PPIG PPIH PPM1G PPOX PPP1CB PPP1R11 PPP1R12A PPP1R17 PPP1R37 PPP2R2B PPP2R5C PPP2R5E PPRC1 PPT2 PQBP1 PRAF2 PRAMEF10 PRC1 PRDM10 PRDX4 PRELID3B PREP PRIM2 PRKAR1B PRKAR2A PRKCA PRKCD PRKCH PRKCQ PRKCZ PRKDC PRKG1 PRKN PRLR PRMT1 PRMT3 PROM1 PRORP PROZ PRPF39 PRR15L PRR7 PRRC2B PRSS16 PRSS23 PRSS8 PSAT1 PSD3 PSEN2 PSMA1 PSMA4 PSMB10 PSMB3 PSMB4 PSMB7 PSMB8 PSMD1 PSMD11 PSMD13 PSMD3 PSME2 PSME3 PSMG2 PTCD2 PTCH2 PTDSS1 PTGES PTGS1 PTK2B PTMA PTN PTOV1 PTPN1 PTPN12 PTPN13 PTPN2 PTPN6 PTPRG PTPRH PTPRN PTPRU PTS PTTG1 PUM1 PUM3 PUS1 PUS7 PVR PXDN PXMP2 PYCR1 QDPR QPRT QRICH1 QSER1 QSOX1 R3HCC1 R3HDM4 RAB11FIP1 RAB11FIP2 RAB11FIP5 RAB15 RAB21 RAB22A RAB27A RAB31 RAB32 RAB36 RAB38 RAB40C RAB4A RAB5A RAB5B RABAC1 RABEP2 RAC1 RACGAP1 RAD50 RAD54L RAE1 RAI14 RANBP9 RAP1A RAPGEF2 RAPGEF3 RAPSN RARA RARG RARRES1 RASA1 RASGRP1 RASL10A RASSF8 RB1CC1 RBBP4 RBBP5 RBKS RBM10 RBM14 RBM25 RBM4 RBM6 RBMS1 RBP4 RBPMS RCBTB2 RCHY1 RCN1 RCN2 RDX RECK REEP2 RELB RELN RER1 RETSAT REXO2 RFC4 RFK RFNG RGL2 RGS11 RGS14 RGS16 RGS2 RHBDF2 RHEB RHOBTB3 RHOH RIC3 RIF1 RING1 RINT1 RIOK3 RIPK1 RIT1 RIT2 RITA1 RLF RMDN1 RMND5A RNASEH2A RNF10 RNF123 RNF13 RNF2 RNF38 RNF40 RNF6 RNH1 RNMT RNPS1 ROBO1 ROBO4 ROCK2 ROM1 ROR1 RORA RPAP1 RPH3AL RPIA RPL12 RPL13 RPL14 RPL18 RPL26L1 RPL3 RPL30 RPL31 RPL32 RPL36AL RPL39L RPL6 RPLP1 RPP30 RPP38 RPP40 RPS12 RPS15A RPS16 RPS23 RPS24 RPS27L RPS5 RPS6KA3 RPS6KA6 RRAGA RRM1 RRM2 RRP12 RRP15 RRP8 RRS1 RSBN1 RSF1 RSRC1 RSU1 RTN1 RTN2 RTN3 RTN4 RTP4 RTRAF RUNX1T1 RUVBL1 RUVBL2 RWDD1 RXYLT1 RYBP S100A13 S100A4 SAC3D1 SACK1E SAMD14 SAMSN1 SAR1A SARDH SART1 SATB1 SAV1 SBNO1 SCARB1 SCG5 SCGB1D2 SCGN SCML1 SCN1B SCN7A SCN8A SCNN1A SCNN1D SDCBP SDHB SEC11A SEC13 SEC14L2 SEC23IP SEC24A SEC24C SEC61A1 SEH1L SELENOT SELL SEMA3F SEMA4A SEMA4G SEMA6A SEMA6C SEMA6D SEPHS1 SERPINB13 SERPINB4 SERPINB9 SERPING1 SERTAD3 SETD5 SETDB1 SEZ6L SFPQ SGCB SGSM2 SH2B3 SH2D2A SH3BGRL SH3BP2 SH3BP5 SHC1 SHCBP1 SHFL SHLD2 SHMT2 SHOC2 SHROOM2 SIGLEC9 SIK1 SIK3 SIKE1 SIL1 SIPA1L1 SIRT5 SIRT7 SKIC8 SKP1 SLAMF8 SLC11A1 SLC11A2 SLC12A6 SLC14A1 SLC14A2 SLC15A2 SLC15A3 SLC16A7 SLC19A2 SLC1A1 SLC1A2 SLC1A4 SLC1A6 SLC24A2 SLC25A1 SLC25A10 SLC25A11 SLC25A12 SLC25A32 SLC25A37 SLC25A4 SLC27A2 SLC27A3 SLC2A1 SLC30A1 SLC30A9 SLC31A2 SLC35B1 SLC35C1 SLC35D2 SLC35G2 SLC37A4 SLC38A10 SLC39A6 SLC3A2 SLC49A3 SLC4A3 SLC5A6 SLC66A2 SLC67A1 SLC67A2 SLC6A14 SLC6A16 SLC6A9 SLC8A2 SLC9A1 SLC9A2 SLC9A8 SLCO1C1 SLCO2A1 SLCO4A1 SMAD2 SMAD3 SMAGP SMARCC1 SMARCE1 SMC1A SMC2 SMG8 SMIM7 SMNDC1 SMPD1 SMPDL3A SMS SMYD3 SNAI1 SNAP25 SNAPC1 SNAPC3 SNCB SNCG SNF8 SNRNP35 SNRNP40 SNRNP70 SNRPC SNRPD1 SNRPF SNUPN SNW1 SNX11 SNX13 SNX16 SNX17 SNX19 SNX24 SNX27 SNX6 SOAT1 SOCS2 SOCS3 SORBS3 SORD SOWAHC SOX12 SOX2 SP1 SPAG4 SPAG5 SPAG9 SPATA2 SPC25 SPCS1 SPCS3 SPDL1 SPG11 SPIDR SPOP SPRING1 SPRYD7 SPTAN1 SPTBN1 SPTBN2 SPTLC2 SQLE SQOR SQSTM1 SRC SRCAP SRGAP3 SRM SRP54 SRP72 SRP9 SRPK3 SRPRB SRRM1 SRSF10 SRSF3 SRSF7 SSBP1 SSBP2 SSR1 SSR2 SSR4 SSX7 ST3GAL1 ST3GAL2 ST3GAL4 ST3GAL5 ST6GALNAC2 ST7 ST8SIA3 STAM2 STAP1 STAP2 STAR STARD8 STAT1 STAT2 STAT6 STIL STIMATE STK10 STK17A STK24 STK4 STMN1 STOML1 STRN4 STX11 STX17 STX1A STX3 STX6 STXBP1 STXBP2 STXBP5L SUCLG2 SUGCT SULT1A2 SUMO3 SUN2 SUOX SUPT16H SUPT4H1 SUPT7L SUSD6 SUV39H1 SWAP70 SYF2 SYK SYN1 SYNCRIP SYNE2 SYNGR2 SYNGR3 SYNJ2BP SYNRG SYT11 TAC3 TACC3 TACO1 TAF1 TAF10 TAF1C TAF4B TAF5L TAGLN2 TAOK2 TAP1 TARDBP TAS2R16 TATDN2 TBC1D13 TBC1D17 TBC1D30 TBC1D31 TBC1D8B TBC1D9B TBCA TBCB TBCD TBL1X TBP TBX1 TBX2 TBX6 TBXA2R TCAF1 TCEA1 TCEAL2 TCEAL4 TCF15 TCTN3 TDG TDP1 TDRKH TECR TEK TENT5A TERF2 TERF2IP TERT TESK1 TESK2 TEX14 TEX30 TF TFAP2C TFDP2 TFE3 TFEB TFG TGFBR2 TGS1 THAP4 THBS2 THNSL1 THTPA TIA1 TIAM1 TICAM1 TIGAR TIMM13 TIMM22 TIMM50 TIMP2 TIMP4 TIPARP TIPRL TJP2 TK2 TLL2 TLR4 TM4SF1 TM7SF2 TM9SF2 TM9SF3 TMED1 TMED3 TMEM109 TMEM123 TMEM126B TMEM140 TMEM14A TMEM204 TMEM223 TMEM230 TMEM242 TMEM33 TMEM35A TMEM39A TMEM50A TMEM59 TMEM94 TMF1 TMLHE TMOD2 TMPO TMUB2 TMX1 TNC TNFAIP3 TNFRSF10B TNFRSF10D TNFRSF11A TNFRSF12A TNFRSF14 TNFRSF1A TNFRSF4 TNFRSF9 TNFSF9 TNIP1 TNKS TNMD TNNI2 TNNI3 TNRC6B TNXB TOMM22 TOP2A TOPBP1 TOR1AIP1 TP53AIP1 TP53BP1 TP53I11 TPP1 TPPP TPRKB TPX2 TRADD TRAF3IP2 TRAF3IP3 TRAK1 TRAK2 TRAPPC4 TREM2 TREX2 TRHDE TRIAP1 TRIM22 TRIM24 TRIM36 TRIM45 TRIM46 TRIP11 TRMT13 TRMT61A TRMU TRO TRPC6 TRPM2 TRPV2 TRPV4 TSC22D3 TSEN2 TSKU TSNAXIP1 TSPAN1 TSPAN13 TSPAN4 TSPAN6 TSPAN8 TSPYL2 TSR1 TSSC4 TTBK2 TTC17 TTC22 TTC38 TTC9 TTF1 TTLL1 TTLL3 TUBB TUBB3 TUBB4A TUFT1 TUSC3 TUT1 TUT7 TWF1 TWF2 TWIST1 TXK TXLNA TXN TXNIP TXNL1 TXNL4A TXNRD2 UAP1 UBAP2 UBE2A UBE2E1 UBE2G1 UBE2G2 UBE2J1 UBE2K UBE2L6 UBE2O UBE2Q1 UBE2W UBFD1 UBP1 UBR2 UBR4 UBR7 UBXN1 UBXN6 UBXN7 UCHL1 UCHL3 UCHL5 UCK2 UFC1 UGCG UGDH UGGT1 UIMC1 ULK1 UNC119 UNC45A UNC93A UPF1 USB1 USF2 USO1 USP1 USP36 USP4 USP48 USP7 USP8 UTP6 VAPA VAV2 VAV3 VCL VCPIP1 VIP VNN2 VPS11 VPS13B VPS45 VPS53 VPS9D1 VRK1 VSNL1 VSTM4 WAPL WAS WASF1 WASF3 WBP11 WBP4 WDR1 WDR12 WDR19 WDR33 WDR37 WDR6 WDR7 WDR82 WDTC1 WIF1 WIPI1 WNT11 WNT4 WNT5A WRN WWC3 XPNPEP2 XPO1 XPO7 XPOT XRCC5 YES1 YIPF1 YIPF3 YIPF4 YJU2 YJU2B YPEL5 YTHDF3 YWHAB YY1AP1 ZBED4 ZBED5 ZBTB11 ZBTB18 ZBTB22 ZBTB3 ZBTB38 ZBTB44 ZC2HC1A ZC3H11A ZC3H15 ZDHHC24 ZDHHC7 ZFAND1 ZFAND5 ZFP2 ZFP36 ZFP36L2 ZFP64 ZFR ZFR2 ZHX2 ZMAT3 ZNF107 ZNF124 ZNF154 ZNF174 ZNF180 ZNF22 ZNF222 ZNF225 ZNF235 ZNF24 ZNF253 ZNF268 ZNF277 ZNF280D ZNF318 ZNF34 ZNF354A ZNF391 ZNF415 ZNF419 ZNF423 ZNF440 ZNF451 ZNF500 ZNF550 ZNF589 ZNF606 ZNF614 ZNF623 ZNF669 ZNF672 ZNF688 ZNF75D ZNF76 ZNF764 ZNF770 ZNF79 ZNF84 ZNF93 ZSCAN9 ZSWIM1
